Paper: PMC7549978
Source: Rummagene, which extracts columns of genes from supplementary tables. Genes are given as human symbols even where the study used another organism, and not in the table's order.

Column: KVIR_11_1824960.nxml--Gene
Caption: significantly increase abundance in both hosts, human, and mouse, compared to their uninfected controls (**Table 2**)  Common host proteins that were significantly upregulated during IPA in both human and miceAPOBCD177CRPFGBH6PDHIST1H3AITIH3LMNB1LBPSERPINA10SAA1
Genes (11): APOB, CD177, CRP, FGB, H3C1, H6PD, ITIH3, LBP, LMNB1, SAA1, SERPINA10
